Gene lists read by software from the paper's tables and supplementary files (Rummagene). Names were converted to human gene symbols, whatever the organism studied; row order is not kept.

Genes (136): ABCB1, ABCC2, ABCC4, ABCG2, ACACA, ACE, ACHE, AHR, AKR1B1, AKT1, ALPL, APP, AR, BCHE, BCL2, BCL2L1, CAPN1, CASP3, CASP8, CASP9, CCNB1, CCND1, CDC25B, CDK1, CDK4, CHEK1, CHEK2, CRP, CTSD, CYP17A1, CYP19A1, CYP1A1, CYP1A2, CYP1B1, CYP3A4, DHCR7, DNMT3B, EGFR, EPHX2, ERBB2, ERN1, ESR1, ESR2, F2R, FABP3, FASN, FGFR1, FOS, G6PD, GAPDH, GSK3A, GSK3B, GSR, GSTM1, GSTP1, HDAC1, HIF1A, HIPK2, HK2, HMGCR, HPRT1, HSD11B2, HSD17B3, HSP90AA1, HSP90AB1, HSP90B1, HSPB1, ICAM1, IGF1R, IGF2, IGFBP2, IGFBP3, IGFBP4, IGFBP5, IL2, IL6, INSR, JAK2, KIT, LGALS4, MAOA, MAP2K1, MAP2K6, MAPK14, MAPK3, MAPK8, MAPK9, MAPT, MDM2, MKNK2, MMP13, MMP2, MMP9, MPO, MTOR, MYC, NFE2L2, NFKB1, NFKBIA, NOS2, NOS3, NOX4, NQO1, NR1H3, NR3C1, ODC1, PARP1, PDGFRA, PDGFRB, PDK1, PGR, PIK3R1, POR, PPARA, PPARG, PRKCA, PRKCD, PTGES, PTGS1, PTGS2, RAF1, RB1, RELA, ROCK2, SERPINE1, SGK1, SIRT1, SLC2A4, SMAD3, SQLE, SRD5A1, THRA, THRB, VCAM1, VEGFA, XDH
Column: 41598_2020_80780_MOESM8_ESM.xlsx-sheet1-Supplementary_Table_S7_PPI_Network_centrality_analysis_and_evaluation; 41598_2020_80780_MOESM7_ESM.xlsx-targets-Unnamed_3; 41598_2020_80780_MOESM6_ESM.xlsx-Sheet1-Unnamed_2
Caption: Information (IC)) of the PPI network were calculated by CytoNCA (Fig. 3b,c) (Supplementary Table **S7**)  Supplementary Table S7

Genes (19): AKT1, AR, CASP3, CCND1, EGFR, ERBB2, ESR1, FOS, GAPDH, HSP90AA1, IL6, MAPK3, MAPK8, MMP9, MTOR, MYC, PTGS2, SIRT1, VEGFA
Column: 41598_2020_80780_MOESM8_ESM.xlsx-Sheet2-Supplementary_Table_S7_PPI_Network_centrality_analysis_and_evaluation
Caption: Information (IC)) of the PPI network were calculated by CytoNCA (Fig. 3b,c) (Supplementary Table **S7**)  Supplementary Table S7

Genes (6): AKT1, CASP3, EGFR, GAPDH, MYC, VEGFA
Column: 41598_2020_80780_MOESM8_ESM.xlsx-Sheet3-Supplementary_Table_S7_PPI_Network_centrality_analysis_and_evaluation
Caption: Information (IC)) of the PPI network were calculated by CytoNCA (Fig. 3b,c) (Supplementary Table **S7**)  Supplementary Table S7

Genes (487): ABCB1, ABCC2, ABCC3, ABCC4, ABCC5, ABCG2, ACAA2, ACACA, ACADM, ACAT1, ACAT2, ACE, ACHE, ACR, ACTA2, ACTB, ADIPOQ, AGT, AHR, AKR1B1, AKT1, ALAD, ALAS1, ALB, ALDH3A2, ALDOA, ALPL, ANXA1, ANXA3, APAF1, APOB, APOE, APP, AQP3, AR, ARMC2, ASNS, ASS1, ATF2, ATF3, ATF4, ATF6, ATM, ATP1A1, ATP1B1, ATP2A2, AURKC, BAX, BCHE, BCL2, BCL2L1, BCL2L11, BCL6, BDNF, BECN1, BID, BIRC2, BIRC3, BLVRB, BMP4, BNIP3, BRCA2, BSCL2, BTG2, CALD1, CALR, CAPN1, CASP1, CASP12, CASP3, CASP7, CASP8, CASP9, CAT, CATSPER1, CATSPER2, CCL2, CCN2, CCNB1, CCND1, CCND2, CCND3, CCNG1, CD36, CD44, CD86, CDC25B, CDC42, CDH1, CDH2, CDK1, CDK4, CDKN1A, CDKN1B, CDKN1C, CDKN2A, CDKN2B, CDKN3, CEBPA, CEBPB, CEP135, CFAP43, CFAP65, CFAP69, CFLAR, CFTR, CGA, CHAC1, CHEK1, CHEK2, CIB1, CLDN1, CLU, CNOT1, CNOT7, COL1A1, COTL1, CPT1A, CREB1, CREBBP, CRP, CST3, CSTF2T, CTCF, CTNNB1, CTSB, CTSD, CXCL1, CXCL12, CXCL2, CXCL8, CYCS, CYP11A1, CYP17A1, CYP19A1, CYP1A1, CYP1A2, CYP1B1, CYP26A1, CYP2E1, CYP3A4, DAZ1, DAZL, DDC, DDIT3, DDIT4, DHCR7, DIO2, DLD, DNAH1, DNAJB13, DNMT1, DNMT3A, DNMT3B, DPY19L2, DUSP6, ECH1, EDN1, EEF2, EGF, EGFR, EGR1, EIF2S1, ENO1, EPHX1, EPHX2, ERBB2, ERN1, ESR1, ESR2, F2R, FABP3, FAS, FASLG, FASN, FBXO32, FDPS, FGFR1, FGFR3, FN1, FOS, FOSB, FOSL1, FOXO1, FOXO3, FSHB, G6PC1, G6PD, GABPA, GAD1, GADD45A, GADD45B, GAPDH, GCLC, GCLM, GDF15, GFAP, GGT1, GHRHR, GJA1, GLA, GOT1, GPER1, GPT, GPX1, GPX2, GPX3, GPX4, GRB10, GSK3A, GSK3B, GSN, GSR, GSTA2, GSTA4, GSTK1, GSTM1, GSTM3, GSTP1, GSTT1, H2AX, HBB, HDAC1, HES1, HIF1A, HIPK2, HK2, HMGB1, HMGCR, HMGCS1, HMOX1, HOXC4, HPRT1, HRAS, HSD11B2, HSD17B3, HSD3B1, HSP90AA1, HSP90AB1, HSP90B1, HSPA1B, HSPA2, HSPA4, HSPA4L, HSPA5, HSPA8, HSPA9, HSPB1, HSPD1, HSPE1, ICAM1, ID1, ID2, IFNG, IGF1, IGF1R, IGF2, IGF2R, IGFBP2, IGFBP3, IGFBP4, IGFBP5, IGFBP7, IL10, IL18, IL1A, IL1B, IL1R1, IL2, IL4, IL6, INS, INSIG1, INSR, IRS1, ITGB1, JAK2, JUN, JUNB, KATNB1, KCNH1, KIT, KLF9, KLHL10, KLHL24, KLK3, KRT18, KRT19, LDHB, LDLR, LEP, LGALS4, LHB, LMNA, LOX, LPL, LSM5, LSM7, MAOA, MAP1LC3B, MAP2, MAP2K1, MAP2K2, MAP2K6, MAPK1, MAPK14, MAPK3, MAPK8, MAPK9, MAPT, MDM2, ME1, MGLL, MGP, MGST1, MKNK2, MKRN2, MMP13, MMP2, MMP9, MPO, MSMO1, MT-CO3, MT1A, MT2A, MTOR, MTRR, MYC, NAMPT, NANOS1, NCF2, NDUFS3, NFE2L2, NFIA, NFKB1, NFKBIA, NGF, NOS1, NOS2, NOS3, NOTCH1, NOX4, NPC2, NQO1, NR1H3, NR2F2, NR3C1, NR4A1, NR4A2, NTRK2, ODC1, ORM1, P4HA1, PARP1, PCK1, PCK2, PCNA, PDGFRA, PDGFRB, PDIA3, PDK1, PER2, PEX10, PFKP, PGF, PGK1, PGR, PICK1, PIK3R1, PKLR, PKM, PMAIP1, PMFBP1, PMP22, POR, PPARA, PPARG, PPARGC1A, PRDX1, PRDX2, PRDX6, PRKCA, PRKCD, PRL, PRM1, PRM2, PROS1, PTEN, PTGES, PTGS1, PTGS2, RABL2B, RAF1, RB1, RBMY1A1, RBP1, RCC2, RELA, RELN, RGS2, ROCK2, RSAD2, S100A6, SAT1, SCNN1A, SDHA, SELENOP, SEPTIN12, SERPINE1, SGK1, SIRT1, SLC26A8, SLC2A1, SLC2A2, SLC2A4, SLC30A1, SLC3A2, SLC40A1, SLC7A11, SMAD3, SNRPN, SOD1, SOD2, SOD3, SOX9, SP1, SPATA16, SPEF2, SPP1, SPTBN1, SQLE, SQSTM1, SRD5A1, SREBF1, SRY, ST13, STAR, STAT1, STAT3, STRC, SULF1, SUN5, TAF4B, TDRD6, TF, TFRC, TGFB1, TGFB3, TH, THRA, THRB, TIMP1, TIMP2, TIMP3, TJP1, TKT, TLK1, TLR4, TNF, TNFRSF11B, TNFSF10, TNP2, TP53, TPPP2, TRIB3, TSC22D1, TSHB, TTC29, TXNRD1, UCP2, UPP1, USP9Y, VCAM1, VEGFA, VIM, VLDLR, WDR20, WT1, XBP1, XDH, XIAP, YWHAE, ZBTB22, ZFP36, ZFP36L1, ZMYND15, ZNF410
Column: 41598_2020_80780_MOESM5_ESM.xlsx-OA-Unnamed_1
Caption: OA-related targets. Finally, we standardized the names of OA-related targets using UniProtKB (Supplementary Table **S4**)  Supplementary Table S4

Genes (671): ABCB1, ABCB11, ABCC1, ABCC2, ABCC4, ABCG2, ABL1, ACACA, ACACB, ACE, ACHE, ACP1, ACVRL1, ADA, ADAM10, ADAM17, ADAMTS4, ADK, ADORA1, ADORA2A, ADORA2B, ADORA3, ADRA1A, ADRA1D, ADRA2A, ADRA2B, ADRA2C, ADRB2, AHR, AHSA1, AKR1A1, AKR1B1, AKR1B10, AKR1C1, AKR1C2, AKR1C3, AKR1C4, AKT1, ALDH2, ALK, ALOX12, ALOX15, ALOX5, ALOX5AP, ALPG, ALPL, AMY2A, ANPEP, AOC3, APEX1, APH1A, APH1B, APP, AR, ARG1, ASAH1, ASF1A, ATP12A, AURKA, AURKB, AVPR2, AXL, BACE1, BAD, BAZ2A, BAZ2B, BCHE, BCL2, BCL2L1, BIRC5, BLK, BMX, BRAF, BTK, C5AR1, CA1, CA12, CA13, CA14, CA2, CA3, CA4, CA5A, CA5B, CA6, CA7, CA9, CACNA2D1, CALCRL, CALM1, CAMK2B, CAPN1, CASP3, CASP8, CASP9, CASR, CAV1, CBR1, CCNA1, CCNA2, CCNB1, CCNB2, CCNB3, CCND1, CCNE1, CCNE2, CCNT1, CCR1, CCR3, CD38, CD4, CDC25A, CDC25B, CDC25C, CDC42BPA, CDC45, CDC7, CDK1, CDK2, CDK4, CDK5, CDK5R1, CDK6, CDK7, CDK9, CES1, CES2, CETP, CHEK1, CHEK2, CHIA, CHRM1, CHRM2, CHRM3, CHRM4, CHRM5, CHRNA2, CHRNA3, CHRNA4, CHRNA6, CHRNA7, CHRNB2, CHRNB3, CHUK, CISD1, CLK1, CLK2, CLK3, CNR1, CNR2, COL3A1, COQ8B, CRP, CSF1R, CSK, CSNK2A1, CSNK2A2, CTRB1, CTRC, CTSD, CTSK, CTSV, CXCR1, CXCR2, CYP17A1, CYP19A1, CYP1A1, CYP1A2, CYP1B1, CYP24A1, CYP27B1, CYP2C19, CYP2C9, CYP3A4, CYP51A1, DAO, DAPK1, DAPK2, DAPK3, DCAF5, DHCR7, DIO1, DNM1, DNMT3B, DPP7, DPP8, DPP9, DRD2, DRD3, DRD4, DUOX2, DUSP3, DYRK1A, DYRK1B, DYRK2, ECE1, EDNRA, EDNRB, EEF2K, EGFR, EGLN1, EIF2AK2, EIF2AK3, EIF4A1, EIF6, ELANE, ELK1, EPAS1, EPHA1, EPHA2, EPHA3, EPHA4, EPHA5, EPHA6, EPHB2, EPHB3, EPHB4, EPHX2, ERBB2, ERBB3, ERN1, ESR1, ESR2, ESRRA, ESRRB, F2, F2R, F2RL3, F7, FAAH, FABP1, FABP3, FABP4, FABP5, FAP, FASN, FCER2, FDFT1, FFAR1, FGB, FGFR1, FGR, FKBP1A, FLT1, FLT3, FNTA, FNTB, FOLH1, FOS, FTO, FUCA1, FUT4, FUT7, FYN, G6PD, GABRA1, GABRA2, GABRA3, GABRA5, GABRB2, GABRB3, GABRD, GABRG2, GAPDH, GC, GCGR, GCK, GCKR, GLO1, GLRA1, GNB1, GNG2, GNRHR, GPBAR1, GPR35, GRIN1, GRIN2B, GRIN2C, GRIN2D, GRM1, GRM2, GRM4, GRM5, GSK3A, GSK3B, GSR, GSTA1, GSTM1, GSTM2, GSTP1, GUSB, HCK, HCRTR1, HCRTR2, HDAC1, HDAC2, HDAC4, HDAC5, HDAC6, HDAC7, HDAC8, HIF1A, HIPK1, HIPK2, HIPK3, HK1, HK2, HMGCR, HPGDS, HPRT1, HRH3, HRH4, HSD11B1, HSD11B2, HSD17B1, HSD17B2, HSD17B3, HSD17B7, HSF1, HSP90AA1, HSP90AB1, HSP90B1, HSPB1, HTR1A, HTR1D, HTR1F, HTR2A, HTR2B, HTR2C, HTR6, HTR7, ICAM1, IDH1, IDO1, IGF1R, IGF2, IGFBP1, IGFBP2, IGFBP3, IGFBP4, IGFBP5, IGFBP6, IKBKB, IL2, IL6, ILK, IMPDH2, INCENP, INSR, IRAK4, IRF1, ITK, JAK1, JAK2, JAK3, KCNA3, KCND3, KCNH2, KCNK2, KCNK3, KCNMA1, KCNQ2, KCNQ3, KDM1A, KDM4E, KDR, KIF11, KIT, KLK1, KLK2, LCK, LGALS3, LGALS4, LGALS8, LGALS9, LIMK1, LIMK2, LIPA, LIPE, LNPEP, LRRK2, LSS, LYN, MAG, MAOA, MAOB, MAP2K1, MAP2K6, MAP3K19, MAP3K5, MAP3K7, MAP3K8, MAPK11, MAPK14, MAPK3, MAPK8, MAPK9, MAPT, MCL1, MDM2, MDM4, MET, METAP2, MGAM, MGAT2, MGMT, MIF, MKNK2, MME, MMP1, MMP12, MMP13, MMP14, MMP15, MMP16, MMP2, MMP26, MMP3, MMP7, MMP8, MMP9, MPG, MPO, MTAP, MTNR1A, MTNR1B, MTOR, MYC, MYLK, NAAA, NAT1, NCOA1, NCOA2, NCSTN, NEK2, NEK6, NFE2L2, NFKB1, NFKBIA, NLRP3, NOS2, NOS3, NOX4, NPC1L1, NPEPPS, NPY1R, NPY2R, NPY5R, NQO1, NR1H2, NR1H3, NR1H4, NR1I3, NR3C1, NR3C2, NSD2, NTRK1, NUAK1, ODC1, OGA, OPRD1, OPRK1, OPRM1, OXTR, P2RX3, P2RX7, P2RY4, PABPC1, PAK4, PARP1, PARP2, PDE10A, PDE11A, PDE1C, PDE4A, PDE4D, PDE5A, PDE6D, PDE7A, PDE9A, PDGFRA, PDGFRB, PDK1, PFKFB3, PGAM1, PGD, PGR, PHLPP2, PI4KB, PIK3C2A, PIK3C2B, PIK3C2G, PIK3CA, PIK3CB, PIK3CD, PIK3CG, PIK3R1, PIM1, PIM2, PIM3, PIP4K2C, PKN1, PLA2G10, PLA2G1B, PLA2G5, PLA2G7, PLAA, PLAU, PLCG1, PLD1, PLG, PLK1, PNMT, PNP, POLA1, POLB, POLK, PON1, POR, PPARA, PPARD, PPARG, PREP, PRKACA, PRKCA, PRKCB, PRKCD, PRKCH, PRKCQ, PRKDC, PRMT1, PRMT6, PRMT8, PRSS1, PRTN3, PSEN1, PSEN2, PSENEN, PSMD3, PTAFR, PTGER1, PTGER2, PTGER3, PTGES, PTGIR, PTGS1, PTGS2, PTK2, PTK6, PTP4A3, PTPN1, PTPN11, PTPN13, PTPN2, PTPN6, PTPRC, PTPRF, PTPRS, PYGL, PYGM, QDPR, QPCT, RAF1, RARA, RARB, RARG, RASA1, RASSF1, RB1, RBP4, RELA, RET, RIOK2, ROCK1, ROCK2, RORA, RORC, RPS6KA5, RPS6KB1, RRM1, RUNX1T1, RUNX2, RXRA, RXRG, S1PR3, SAE1, SCD, SCN9A, SELE, SERPINA6, SERPINE1, SGK1, SHBG, SHH, SI, SIGMAR1, SIRT1, SIRT5, SLC10A1, SLC22A12, SLC29A1, SLC2A4, SLC37A4, SLC47A2, SLC5A1, SLC5A2, SLC5A4, SLC6A2, SLC6A3, SLC6A4, SLC6A9, SMAD3, SMARCA2, SMO, SNCA, SOAT1, SOAT2, SQLE, SRC, SRD5A1, SRD5A2, SREBF2, ST3GAL1, ST3GAL3, STS, SYK, TACR1, TACR2, TARS1, TAS2R31, TBXA2R, TBXAS1, TCF4, TEK, TERT, TGM1, TGM2, THRA, THRB, TK1, TK2, TLR9, TMIGD3, TNKS, TNKS2, TNNC1, TNNI3, TNNT2, TOP1, TOP2A, TP63, TRPV3, TTR, TUBB1, TUBB3, TXK, TYK2, TYMP, TYMS, TYR, TYRO3, UBA2, UGT2B7, UTS2R, VCAM1, VCP, VDR, VEGFA, WEE1, XDH, YES1
Column: 41598_2020_80780_MOESM4_ESM.xlsx-protential_targets-Unnamed_3
Caption: (https://go.drugbank.com/) databases. The names of MOLBCH targets were standardized by UniProtKB (https://www.uniprot.org/)85 (Supplementary Table **S3**)  Supplementary Table S3

Genes (372): ABCB1, ABCC1, ABCC2, ABCG2, ABL1, ACACB, ACE, ACHE, ACVRL1, ADAM10, ADAM17, ADAMTS4, ADORA1, ADORA2A, ADORA2B, ADORA3, ADRA1A, AKR1B1, AKR1B10, AKR1C1, AKR1C2, AKR1C3, AKT1, ALK, ALOX5, ALPG, ALPL, ANPEP, AR, ASF1A, AURKA, BACE1, BAD, BCHE, BCL2, BCL2L1, BLK, BMX, BRAF, BTK, CA13, CA14, CA2, CA3, CA4, CA7, CALM1, CAPN1, CASP3, CASP8, CASP9, CBR1, CCNA1, CCNA2, CCND1, CCNE1, CCNE2, CCNT1, CDC25A, CDC25B, CDC25C, CDC42BPA, CDK1, CDK2, CDK4, CDK5, CDK5R1, CDK7, CES1, CES2, CHEK1, CHRM1, CHRM2, CHRM3, CHRM4, CHRNA2, CHRNA4, CHRNB2, CHUK, CISD1, CLK1, CLK2, CLK3, CNR1, CNR2, COQ8B, CSK, CSNK2A1, CSNK2A2, CTRC, CTSV, CXCR1, CXCR2, CYP17A1, CYP19A1, CYP1B1, CYP2C19, CYP51A1, DAO, DAPK1, DAPK2, DAPK3, DHCR7, DNM1, DNMT3B, DRD3, DUSP3, DYRK1B, DYRK2, EDNRA, EDNRB, EEF2K, EGFR, EIF2AK2, EIF2AK3, EIF4A1, ELANE, EPAS1, EPHA1, EPHA2, EPHA3, EPHA4, EPHA5, EPHA6, EPHB2, EPHB3, EPHB4, ERN1, ESR1, ESR2, ESRRA, ESRRB, F2, F7, FAAH, FABP1, FABP3, FABP4, FABP5, FAP, FASN, FCER2, FDFT1, FFAR1, FGB, FGFR1, FGR, FKBP1A, FLT1, FLT3, FNTA, FNTB, FTO, FYN, G6PD, GABRA1, GABRB2, GABRG2, GAPDH, GCGR, GLRA1, GNB1, GNG2, GRM4, GRM5, GSK3B, GSR, GSTA1, GUSB, HCK, HDAC1, HDAC2, HDAC4, HDAC5, HDAC6, HDAC7, HDAC8, HIF1A, HIPK1, HIPK2, HIPK3, HK1, HK2, HMGCR, HSD11B1, HSD11B2, HSD17B2, HSD17B3, HSP90AA1, HSP90AB1, HTR1A, HTR2B, HTR7, IGF1R, IMPDH2, INSR, IRAK4, JAK1, JAK2, JAK3, KCNA3, KCND3, KCNK2, KCNMA1, KDM1A, KDR, KIF11, KLK2, LCK, LIMK1, LIMK2, LNPEP, LRRK2, LYN, MAOA, MAP2K1, MAP2K6, MAP3K19, MAP3K7, MAPK8, MCL1, MET, MKNK2, MME, MMP1, MMP12, MMP13, MMP14, MMP15, MMP16, MMP2, MMP26, MMP3, MMP7, MMP8, MMP9, MPG, MPO, MTNR1A, MTNR1B, MTOR, MYLK, NAT1, NCOA1, NCOA2, NFKB1, NLRP3, NOS2, NOX4, NPC1L1, NR1H2, NR1H3, NR1I3, NR3C1, NR3C2, NSD2, NTRK1, ODC1, OPRD1, P2RX3, P2RY4, PAK4, PDE5A, PDE7A, PDGFRA, PDK1, PGAM1, PGD, PGR, PHLPP2, PI4KB, PIK3C2A, PIK3C2B, PIK3C2G, PIK3CA, PIK3CB, PIK3CD, PIK3CG, PIK3R1, PIM1, PIM2, PIP4K2C, PLA2G1B, PLA2G7, PLAA, PLCG1, PLK1, PNP, POLB, POLK, PON1, PPARA, PPARD, PPARG, PREP, PRKACA, PRKCA, PRKCD, PRKCQ, PRKDC, PRSS1, PRTN3, PTAFR, PTGER1, PTGER2, PTGES, PTGIR, PTGS1, PTGS2, PTK6, PTP4A3, PTPN1, PTPN13, PTPN2, PTPN6, PTPRC, PTPRF, PYGL, QDPR, QPCT, RAF1, RET, RIOK2, ROCK1, RORA, RORC, RPS6KA5, RRM1, SERPINA6, SGK1, SHBG, SIGMAR1, SIRT1, SIRT5, SLC29A1, SLC37A4, SLC47A2, SLC5A1, SLC5A2, SLC6A2, SLC6A4, SMAD3, SMARCA2, SOAT1, SOAT2, SQLE, SRC, SREBF2, SYK, TACR2, TARS1, TAS2R31, TCF4, TERT, THRA, THRB, TK1, TK2, TMIGD3, TOP1, TTR, TUBB1, TUBB3, TXK, TYK2, TYMS, TYR, TYRO3, UGT2B7, VDR, WEE1, YES1
Column: 41598_2020_80780_MOESM4_ESM.xlsx-Morinda_officinalis_20-Unnamed_5
Caption: (https://go.drugbank.com/) databases. The names of MOLBCH targets were standardized by UniProtKB (https://www.uniprot.org/)85 (Supplementary Table **S3**)  Supplementary Table S3

Genes (504): ABCB1, ABCB11, ABCC1, ABCC4, ABCG2, ABL1, ACACA, ACACB, ACHE, ACP1, ADA, ADK, ADORA1, ADORA2A, ADORA2B, ADORA3, ADRA1A, ADRA1D, ADRA2A, ADRA2B, ADRA2C, ADRB2, AHR, AHSA1, AKR1A1, AKR1B1, AKR1B10, AKR1C1, AKR1C2, AKR1C3, AKR1C4, AKT1, ALDH2, ALK, ALOX12, ALOX15, ALOX5, ALOX5AP, AMY2A, AOC3, APEX1, APH1A, APH1B, APP, AR, ARG1, ASAH1, ATP12A, AURKA, AURKB, AVPR2, AXL, BACE1, BAZ2A, BAZ2B, BCHE, BCL2, BCL2L1, BIRC5, C5AR1, CA1, CA12, CA13, CA14, CA2, CA3, CA4, CA5A, CA5B, CA6, CA7, CA9, CACNA2D1, CALCRL, CAMK2B, CASP3, CASP8, CASP9, CASR, CAV1, CBR1, CCNB1, CCNB2, CCNB3, CCND1, CCNE1, CCNE2, CCR1, CCR3, CD38, CD4, CDC25A, CDC25B, CDC45, CDC7, CDK1, CDK2, CDK5, CDK5R1, CDK6, CDK9, CES1, CES2, CETP, CHEK1, CHEK2, CHIA, CHRM1, CHRM2, CHRM3, CHRM4, CHRM5, CHRNA2, CHRNA3, CHRNA6, CHRNA7, CHRNB2, CHRNB3, CNR1, CNR2, COL3A1, CRP, CSF1R, CSNK2A1, CTRB1, CTSD, CTSK, CXCR1, CYP17A1, CYP19A1, CYP1A1, CYP1A2, CYP1B1, CYP24A1, CYP27B1, CYP2C19, CYP2C9, CYP3A4, CYP51A1, DAPK1, DCAF5, DHCR7, DIO1, DPP7, DPP8, DPP9, DRD2, DRD3, DRD4, DUOX2, DYRK1A, ECE1, EGFR, EGLN1, EIF6, ELANE, ELK1, EPAS1, EPHX2, ERBB2, ERBB3, ESR1, ESR2, ESRRA, ESRRB, F2, F2R, F2RL3, F7, FAAH, FABP1, FABP3, FABP4, FABP5, FAP, FDFT1, FFAR1, FLT1, FLT3, FNTA, FNTB, FOLH1, FOS, FUCA1, FUT4, FUT7, G6PD, GABRA1, GABRA2, GABRA3, GABRA5, GABRB2, GABRB3, GABRD, GABRG2, GC, GCK, GCKR, GLO1, GLRA1, GNRHR, GPBAR1, GPR35, GRIN1, GRIN2B, GRIN2C, GRIN2D, GRM1, GRM2, GRM5, GSK3A, GSK3B, GSTM1, GSTM2, GSTP1, HCRTR1, HCRTR2, HIF1A, HK1, HK2, HMGCR, HPGDS, HPRT1, HRH3, HRH4, HSD11B1, HSD11B2, HSD17B1, HSD17B2, HSD17B3, HSD17B7, HSF1, HSP90AA1, HSP90AB1, HSP90B1, HSPB1, HTR1D, HTR1F, HTR2A, HTR2B, HTR2C, HTR6, ICAM1, IDH1, IDO1, IGF1R, IGF2, IGFBP1, IGFBP2, IGFBP3, IGFBP4, IGFBP5, IGFBP6, IKBKB, IL2, IL6, ILK, IMPDH2, INCENP, INSR, IRAK4, IRF1, ITK, JAK1, JAK2, KCNA3, KCNH2, KCNK3, KCNQ2, KCNQ3, KDM1A, KDM4E, KDR, KIF11, KIT, KLK1, KLK2, LGALS3, LGALS4, LGALS8, LGALS9, LIMK2, LIPA, LIPE, LSS, MAG, MAOA, MAOB, MAP2K1, MAP3K5, MAP3K8, MAPK11, MAPK14, MAPK3, MAPK9, MAPT, MCL1, MDM2, MDM4, MET, METAP2, MGAM, MGAT2, MGMT, MIF, MME, MMP12, MMP13, MMP14, MMP2, MMP3, MMP9, MPG, MPO, MTAP, MTNR1A, MTNR1B, MYC, MYLK, NAAA, NCOA1, NCOA2, NCSTN, NEK2, NEK6, NFE2L2, NFKBIA, NLRP3, NOS2, NOS3, NOX4, NPC1L1, NPEPPS, NPY1R, NPY2R, NPY5R, NQO1, NR1H2, NR1H3, NR1H4, NR1I3, NR3C1, NR3C2, NUAK1, ODC1, OGA, OPRD1, OPRK1, OPRM1, OXTR, P2RX7, PABPC1, PARP1, PARP2, PDE10A, PDE11A, PDE1C, PDE4A, PDE4D, PDE5A, PDE6D, PDE7A, PDE9A, PDGFRB, PFKFB3, PGD, PGR, PIK3CG, PIK3R1, PIM1, PIM2, PIM3, PKN1, PLA2G10, PLA2G1B, PLA2G5, PLAU, PLD1, PLG, PLK1, PNMT, PNP, POLA1, POLB, PON1, POR, PPARA, PPARD, PPARG, PREP, PRKCA, PRKCB, PRKCD, PRKCH, PRKCQ, PRKDC, PRMT1, PRMT6, PRMT8, PRSS1, PSEN1, PSEN2, PSENEN, PSMD3, PTAFR, PTGER1, PTGER2, PTGER3, PTGES, PTGIR, PTGS1, PTGS2, PTK2, PTPN1, PTPN11, PTPN2, PTPN6, PTPRF, PTPRS, PYGL, PYGM, QPCT, RAF1, RARA, RARB, RARG, RASA1, RASSF1, RB1, RBP4, RELA, ROCK1, ROCK2, RORA, RORC, RPS6KB1, RUNX1T1, RUNX2, RXRA, RXRG, S1PR3, SAE1, SCD, SCN9A, SELE, SERPINA6, SERPINE1, SHBG, SHH, SI, SIGMAR1, SLC10A1, SLC22A12, SLC29A1, SLC2A4, SLC5A1, SLC5A2, SLC5A4, SLC6A2, SLC6A3, SLC6A4, SLC6A9, SMO, SNCA, SOAT1, SOAT2, SQLE, SRC, SRD5A1, SRD5A2, SREBF2, ST3GAL1, ST3GAL3, STS, SYK, TACR1, TAS2R31, TBXA2R, TBXAS1, TEK, TERT, TGM1, TGM2, TLR9, TNKS, TNKS2, TNNC1, TNNI3, TNNT2, TOP1, TOP2A, TP63, TRPV3, TTR, TYMP, TYR, UBA2, UGT2B7, UTS2R, VCAM1, VCP, VDR, VEGFA, XDH
Column: 41598_2020_80780_MOESM4_ESM.xlsx-Lycium_barbarum_47-Unnamed_5
Caption: (https://go.drugbank.com/) databases. The names of MOLBCH targets were standardized by UniProtKB (https://www.uniprot.org/)85 (Supplementary Table **S3**)  Supplementary Table S3

Paper: PMC7838196
